Paper: PMC2660370
Source: Rummagene, which extracts columns of genes from supplementary tables. Genes are given as human symbols even where the study used another organism, and not in the table's order.

Column: 1471-2164-10-64.nxml--Gene
Caption: genes identified using the microarray, eight up-regulated genes, with increases ranging from 1.6-fold to 111.**4**  A validation of microarray data by QPCRRETNS100A12S100A9HIRFCFPHPS100A8THY1CCL5ERAF
Genes (9): AHSP CCL5 CFP HP RETN S100A12 S100A8 S100A9 THY1
